Gene lists read by software from the paper's tables and supplementary files (Rummagene). Names were converted to human gene symbols, whatever the organism studied; row order is not kept.

Genes (5): CHEK2, EGFR, ERBB2, MYC, SPARC
Column: pone.0044175.s011.xlsx-Loops-Modulator1_target_gene_of_the_TF
Caption: EGFR, ETS1 ↔ ERBB2, ETS1 ↔ SPARC, HMGA2 ↔ MYC, and HNF1B ↔ MYC (**Table S5**)  List of regulatory loops in the ovarian cancer-specific regulatory network. The file contains all the TFs and their modulators that may regulate each other in a feedback loop style.(XLSX)  Click here for additional data file

Genes (24): AKT2, ATM, AURKA, BRCA1, BRCA2, CDKN2A, CDKN2B, DAB2, EGFR, MSH2, MYC, NF1, PEG3, PIK3CA, PIK3R1, PLAGL1, PRKCI, PTEN, RASSF1, RB1, RPS6KA2, RUNX3, SMAD4, WT1
Column: pone.0044175.s011.xlsx-Loops-Modulator2

Genes (1208): AADAC, AAR2, ABCA12, ABCA13, ABCB1, ABCB11, ABCC10, ABCG2, ACACB, ACCSL, ACHE, ACKR3, ACOT13, ACR, ACTBL2, ACTR5, ACVR1B, ACVR1C, ACVR2A, ACVR2B, ADA, ADA2, ADAMTS14, ADAMTS16, ADAMTS19, ADAMTS20, ADAMTSL1, ADAMTSL3, ADCY2, ADGRB3, ADGRE3, ADGRG4, ADGRV1, ADM, ADRM1, AFDN, AGO2, AGPAT2, AGR2, AGT, AGTR1, AHCTF1, AHNAK, AIF1, AKAP13, AKAP6, AKAP9, AKT1, AKT2, AKT3, ALCAM, ALDH1A1, ALDH1A3, ALDH3B1, ALDH5A1, ALDOC, ALG8, ALPK1, ALPK2, AMH, AMPH, AMT, ANGPTL1, ANK3, ANKHD1, ANKHD1-EIF4EBP3, ANKLE1, ANKRD11, ANKRD17, ANKRD30A, ANKRD46, ANXA4, ANXA6, APC, APH1B, APMAP, APOA1, APOB, APOBEC3G, APOE, APOL6, AQP9, AR, ARHGAP21, ARHGEF9, ARID1A, ARID2, ARID4B, ARL11, ARL6IP5, ARMCX1, ARMCX2, ARMCX3, ARSL, ASCC2, ASCC3, ASNS, ASTN1, ATF3, ATM, ATP11C, ATP1A3, ATP7A, ATP7B, ATR, ATRNL1, AURKA, AURKB, AXIN2, B2M, B4GALT5, BABAM1, BACH1, BACH2, BAD, BAG1, BAGE, BAK1, BANK1, BARD1, BARX2, BAX, BCHE, BCL2, BCL2L1, BCL7C, BECN1, BIRC2, BIRC5, BIRC6, BLCAP, BLNK, BLTP1, BMP2, BMP4, BMPR2, BNC2, BOD1L1, BRAF, BRCA1, BRCA2, BRIP1, BRMS1, BSCL2, BSN, BTN2A2, BTN3A1, C1S, C3, CABP7, CACNA1C, CACNA1D, CACNA2D1, CALB1, CALCA, CAMK2G, CAMK2N1, CAMK4, CAMKV, CAMTA1, CASC3, CASP3, CASP8, CAV1, CBR3, CBX7, CCAR1, CCDC141, CCL11, CCL2, CCL21, CCNB1, CCND1, CCND2, CCNE1, CCNF, CD163, CD163L1, CD24, CD27, CD34, CD40, CD44, CD46, CD47, CD63, CD80, CD82, CD86, CD9, CD99, CDC20, CDC25A, CDC25B, CDC25C, CDC42, CDC50B, CDH1, CDH10, CDH13, CDH16, CDH17, CDH18, CDH6, CDH8, CDH9, CDK12, CDK2, CDK4, CDKL2, CDKN1A, CDKN1B, CDKN1C, CDKN2A, CDKN2B, CDKN2C, CDKN2D, CDO1, CDR2, CDX2, CELSR3, CEMP1, CENPE, CENPF, CEP290, CFI, CFLAR, CFTR, CGB5, CHD6, CHD8, CHEK2, CHFR, CHI3L2, CHMP2A, CIITA, CIT, CLDN1, CLDN3, CLDN4, CLEC11A, CLEC4F, CLIP1, CLIP3, CLK2, CLTCL1, CMBL, CMYA5, CNGA3, CNTNAP2, CNTNAP5, COL11A1, COL12A1, COL14A1, COL15A1, COL16A1, COL18A1, COL22A1, COL4A4, COL4A6, COL5A3, COL6A3, COL6A6, COMMD4, COMT, CPN2, CPNE8, CPS1, CPXM2, CRAT, CRB1, CREB3, CREBBP, CRIP1, CRISPLD1, CRYAB, CSF1, CSF1R, CSF2, CSF3, CSF3R, CSK, CSMD1, CSMD2, CSMD3, CSRP1, CTAG1B, CTAG2, CTNNA1, CTNNB1, CTNNBL1, CTSB, CTSD, CTSL, CTSO, CTSS, CUBN, CUL4B, CUTA, CUX1, CWC25, CXADR, CXCL1, CXCL12, CXCL13, CXCL9, CXCR4, CYBRD1, CYP17A1, CYP19A1, CYP1A2, CYP1B1, CYP3A4, CYP4B1, CYYR1, DAB2, DAP, DAPK1, DAPK3, DAW1, DBF4B, DCC, DCP2, DDO, DDR1, DDR2, DEPTOR, DGLUCY, DHRS13, DHX34, DHX35, DICER1, DIRAS3, DLC1, DLEC1, DLG5, DLGAP4, DLX4, DMAC2, DMC1, DMPK, DMWD, DMXL2, DNAH11, DNAH2, DNAH3, DNAH5, DNAH8, DNAI7, DNAJB13, DNAJC15, DNAJC4, DNALI1, DNASE1, DNMBP, DNMT1, DNMT3B, DOCK2, DOCK3, DPH1, DPP10, DPYD, DRC2, DSCAM, DST, DUOX1, DUSP3, DYNC1H1, DYNLT5, E2F1, E2F2, E2F3, E2F4, E2F5, EBAG9, EDN1, EDNRA, EDNRB, EEF1A2, EFNA1, EFS, EGF, EGFR, EHF, EIF2B5, EIF5A2, ELAPOR1, ELAPOR2, ELMO2, EML2, EMSY, EPB41L3, EPCAM, EPHA1, EPHA2, EPHA3, EPHA5, EPHA7, EPHB1, EPHB2, EPHB4, EPHX1, EPO, EPOR, ERAL1, ERBB2, ERBB3, ERBB4, ERCC1, ERCC2, ERCC3, ERCC5, ERN1, ESR1, ESR2, ETFRF1, ETS1, ETV4, EYA4, F8, FADS2, FAH, FAM135B, FAM171B, FAM222B, FAM8A1, FANCD2, FANCF, FASLG, FASN, FAT1, FAT3, FAT4, FBLN2, FBN2, FBN3, FBXL18, FBXW7, FCGRT, FER, FER1L6, FGF1, FGFR2, FILIP1L, FJX1, FLG, FLG2, FLOT1, FLOT2, FLT1, FN1, FOCAD, FOLR1, FOXJ1, FOXM1, FOXP3, FREM2, FRG2C, FRY, FSHR, FXYD1, FXYD3, FXYD5, FXYD7, GAB2, GABBR1, GABRA6, GAD1, GADD45A, GAGE1, GALNT6, GALT, GAPT, GAS2L2, GAS6, GCNT3, GEMIN7, GEMIN8, GIMAP2, GIPC2, GJA1, GJB1, GJB2, GLI2, GMEB2, GMPR, GNB4, GNRH1, GOLGB1, GPBP1, GPC1, GPLD1, GPR149, GPR68, GRB14, GRB7, GRID1, GRN, GRWD1, GSDMC, GSK3B, GSTM1, GSTM2, GSTO2, GSTP1, GSTT1, GSTZ1, GTF2F2, GYPC, H1-0, H2AC17, H2AC4, H2BC17, H3C6, H4C8, HACE1, HAS2, HBB, HCN4, HEATR5B, HECW1, HECW2, HERC1, HGF, HHLA2, HIF1A, HIF3A, HIGD1B, HIRIP3, HLA-DMA, HLA-DMB, HLA-DOA, HLA-DOB, HLA-DQA1, HLA-DRB1, HLA-G, HLCS, HMCN1, HMGA1, HMGA2, HNF1B, HOXA9, HOXB1, HOXB2, HOXB3, HOXB5, HOXB8, HOXD1, HOXD3, HP, HPN, HPS3, HRAS, HSP90AB1, HSPA1A, HSPA1L, HSPA2, HSPB1, HSPB2, HSPBAP1, HSPE1, HSPG2, HTRA1, HUWE1, HYAL2, ICAM1, ICOS, ID4, IGF1, IGF1R, IGF2, IGFBP2, IGFBP3, IGSF10, IKBKB, IL13RA2, IL18, IL1R2, IL2, IL20RA, IL6, ILK, INSR, IQGAP2, IQGAP3, IRAG2, IRF2BP1, ITGB3, ITK, ITPKC, JAG1, JAG2, KCNG1, KCNMA1, KCTD1, KCTD14, KCTD21, KDM5C, KDR, KIAA1217, KIF2B, KISS1, KIT, KITLG, KLF2, KLF6, KLK10, KLK11, KLK13, KLK14, KLK15, KLK3, KLK4, KLK5, KLK6, KLK7, KLK8, KLK9, KMT2A, KMT2C, KNTC1, KPNA3, KRAS, KRT13, KRT4, KRT72, L1CAM, L3MBTL3, LAMA1, LAMA2, LAMA3, LAMP1, LASP1, LATS1, LATS2, LCN12, LCT, LDHD, LEF1, LGALS1, LGI4, LIMS3, LMTK1, LONRF2, LPAR2, LPAR3, LPAR6, LRFN5, LRG1, LRP1, LRP1B, LRP2, LRRC31, LRRC34, LRRC7, LRRK2, LTBP1, LTC4S, LUZP2, LUZP4, LY75, LYPLAL1, LYST, LZTS1, MACF1, MAD2L1, MADD, MAGEA1, MAGEA4, MAGI2, MAML1, MAML2, MAML3, MAP2, MAP2K1, MAP2K3, MAP2K4, MAP2K7, MAP3K1, MAP3K19, MAP3K2, MAP3K3, MAP3K4, MAP3K5, MAP3K6, MAP3K8, MAP7D1, MAPK1, MAPK15, MAPK3, MAPK8, MAPKAPK3, MAPT, MARK1, MARK4, MAS1L, MAST2, MAST4, MATK, MATN2, MBNL3, MCAM, MCC, MDM2, MDN1, MECOM, MED25, MELK, MEN1, MET, MFAP4, MGA, MGP, MGRN1, MIEN1, MIER2, MIER3, MIOS, MKI67, MLH1, MLIP, MMP1, MMP14, MMP2, MMP26, MMP3, MMP7, MMP8, MMP9, MPDZ, MPG, MPO, MRGPRF, MROH2B, MRPS31, MS4A1, MSH2, MSH3, MSH6, MSLN, MSN, MSR1, MSTN, MSX1, MT1E, MTAP, MTCL1, MTHFR, MTHFS, MTMR3, MTOR, MTRF1, MUC1, MUC16, MUC17, MUC2, MUC3A, MUC4, MUC5AC, MVP, MXRA5, MYC, MYCBP2, MYCL, MYH1, MYH13, MYH15, MYH2, MYH4, MYLK, MYO16, MYO18B, MYO3A, MYO3B, MYO5C, MZF1, NAB1, NACC1, NALCN, NAP1L5, NAV3, NBEA, NBN, NBR1, NCOA3, NDN, NDUFC2, NEK10, NEK3, NEK6, NEK7, NEK8, NEO1, NES, NEXMIF, NF1, NFKB1, NLK, NLRP3, NME5, NOS3, NOTCH3, NOTCH4, NPDC1, NRAP, NRBP1, NRG1, NRXN1, NTRK1, NTRK2, NTRK3, NUAK1, NUAK2, NUFIP1, NUPR1, OCIAD1, OPCML, OR3A1, OR4F17, OVCA2, OVGP1, PABPC1, PACS1, PAK4, PALB2, PAM, PAPPA2, PAX8, PCDH1, PCDHA3, PCDHB2, PCDHB5, PCK2, PCLO, PCSK6, PDCD4, PDGFRA, PDIA3, PDLIM4, PDP1, PEBP4, PEG3, PENK, PGAP3, PGR, PGRMC1, PHF12, PHF20, PHKG2, PHLDA3, PIGP, PIK3CA, PIK3R1, PIKFYVE, PKD1L1, PKHD1, PKHD1L1, PKIA, PKP4, PLA2G4C, PLAGL1, PLAT, PLAU, PLAUR, PLB1, PLD5, PLK1, PLK2, PLPP1, PLPP2, PLSCR4, PLXNA1, PLXNA4, PMS1, PMS2, PNOC, PNPLA4, POLB, POLR3A, PON1, PPARG, PPP1CB, PPP1R3A, PPP2R1A, PPP2R5D, PRIM2, PRKACA, PRKCB, PRKCH, PRKCI, PRKDC, PRKN, PRR5L, PRSS1, PRSS2, PSD3, PSD4, PSMC4, PTEN, PTGDS, PTGS1, PTK2, PTP4A3, PTPA, PTPN1, PTPRG, PTPRT, PTPRZ1, PXDNL, PYCARD, PYGO2, QRSL1, RAB25, RAB3C, RAB4B, RABL2B, RAD51, RAD51C, RAF1, RARRES2, RASSF1, RB1, RB1CC1, RBBP8, RBP1, REDIC1, RELN, RERG, RET, RGS19, RHBDF2, RHEB, RICTOR, RIF1, RIMS1, RIMS2, RIPK3, RNASE1, RNASE2, RNASET2, RNF213, RNF44, ROCK1, ROR1, ROS1, RPL23, RPS24, RPS6KA2, RPS6KB1, RPS6KC1, RPTOR, RRAS2, RSF1, RSKR, RTN3, RTN4IP1, RUNX3, RYR1, RYR3, S100A16, SACK1B, SACS, SAMD4B, SASH1, SAT2, SAYSD1, SBK1, SC5D, SCAF1, SCAF11, SCARA3, SCG5, SCN10A, SCN1A, SCN2A, SCN8A, SCN9A, SDC1, SELENBP1, SEMA3B, SEMA3E, SERPINA3, SERPINB1, SERPINB5, SERPINE1, SERPINF1, SERPING1, SETD2, SETD9, SFN, SH3TC2, SHANK3, SHMT1, SHMT2, SI, SIK1, SKAP1, SKP2, SLAIN1, SLC15A2, SLC16A5, SLC1A4, SLC25A30, SLC2A1, SLC38A1, SLC38A2, SLC44A4, SLC47A2, SLC7A11, SLCO1C1, SLITRK2, SLITRK3, SLPI, SMAD4, SMARCA4, SMC1A, SMG5, SNCG, SNRK, SNRNP200, SNTG1, SOCS1, SOCS2, SOD2, SORCS3, SORL1, SOX17, SOX5, SP100, SPAG5, SPAG6, SPARC, SPARCL1, SPATA18, SPDEF, SPEN, SPINK1, SPINT2, SPOCD1, SPRY2, SPTB, SRPK2, SST, STAB2, STAT1, STAT3, STAT4, STAT5A, STEAP1, STEAP2, STING1, STK11, STK16, STK36, STK4, STRN4, STXBP5L, SULF1, SULT1C4, SUPT5H, SV2A, SVIL, SYNE1, SYNE2, TACC3, TAF1, TAF1L, TAF4B, TBP, TBX2, TBX3, TBX5, TCEAL1, TCEAL7, TCF15, TCP11, TEK, TENM1, TEP1, TERT, TET1, TEX14, TFAP2A, TFAP2D, TG, TGFB1, TGFBI, TGFBR1, TGIF2, THBS3, THEMIS2, THNSL2, THRAP3, THY1, TIMELESS, TIPARP, TLE5, TMEM101, TMEM132B, TMEM132D, TMEM140, TMEM71, TMPRSS15, TMSB10, TMX4, TNF, TNFRSF10A, TNFRSF10B, TNFSF10, TNFSF11, TNK2, TOP2A, TP53, TP63, TPO, TPX2, TRAP1, TRAPPC3, TRAPPC8, TRIM13, TRIM2, TRIM22, TRIM24, TRIM27, TRIM28, TRIM4, TRIM59, TRRAP, TSC22D3, TSG101, TSPYL5, TTC17, TTC31, TTN, TTPAL, TTR, TUBB3, TUSC3, TYMP, TYMS, UBB, UBD, UBE2M, UBR4, UGT1A1, ULBP2, UNC13C, UNC79, UQCR10, UQCRH, USH1C, USH2A, USP24, USP34, USP35, UTP6, UTRN, VAMP5, VCAN, VDR, VEGFA, VNN2, VPS13B, VSIG2, VTCN1, VWA5A, VWA8, WARS1, WIPF2, WNK1, WNK4, WNT2B, WNT4, WT1, WWOX, XIAP, XIRP2, XPA, XPR1, XRCC1, XRCC2, XRCC4, YTHDC2, ZBTB40, ZC3H4, ZEB2, ZFP36, ZFR, ZFYVE26, ZHX3, ZMAT5, ZMYND12, ZMYND8, ZNF184, ZNF300, ZNF331, ZNF462, ZNF502, ZNF536, ZNF574, ZNF597, ZNF611, ZNF655, ZNF671, ZNF717, ZNF76, ZNF804A, ZNF804B
Column: pone.0044175.s007.xlsx-1257_OVC_genes-Symbol
Caption: [28], [29], [30]. Finally, 1257 non-redundant OVC related genes were curated for follow-up analysis (**Table S1**)  List of the 1257 ovarian cancer (OVC) candidate genes collected in this study. (XLSX)  Click here for additional data file

Genes (111): AGTR1, AKT2, ALCAM, ANXA4, ANXA6, APC, ARID4B, ATF3, ATM, AURKA, BACH1, BAK1, BCL2, BECN1, BRCA1, BRCA2, CASP8, CCNE1, CD82, CDC25A, CDH1, CDK2, CDKN1A, CDKN1B, CDKN2A, CDKN2B, CDKN2C, CHEK2, CREBBP, CSK, CTNNBL1, CTSB, DAB2, DLGAP4, E2F1, E2F2, E2F3, E2F5, EEF1A2, EGFR, EPHA3, ERBB2, ERBB4, ETS1, FGF1, FLT1, FN1, FOXM1, GABBR1, GSK3B, HMGA2, HNF1B, ICAM1, IGF2, JAG1, KPNA3, KRAS, LEF1, MAP3K8, MAPK3, MEN1, MLH1, MSH2, MSX1, MVP, MYC, NBN, NDN, NF1, NFKB1, NOS3, NOTCH3, NPDC1, NRG1, NTRK1, NUFIP1, PAX8, PEG3, PIK3CA, PIK3R1, PKIA, PLAGL1, PLAT, PPARG, PRKCI, PTEN, PTK2, PTPRZ1, RAB25, RASSF1, RB1, ROS1, RPS6KA2, RUNX3, SMAD4, SPARC, SPRY2, STAT1, STAT3, STAT4, STAT5A, STK11, TBP, TGFB1, TGFBR1, THRAP3, TP53, VEGFA, WT1, WWOX, XRCC1
Column: pone.0044175.s009.xlsx-The_role_of_112_Genes-Symbol
Caption: 15 TF genes and 65 joint target genes and 353 links (Figure 2A and **Table S3**)  List of the 112 genes in the ovarian cancer-specific hierarchical regulatory network. (XLSX)  Click here for additional data file

Paper: PMC3431336
